Paper: PMC6686361
Gene lists read by software from the paper's tables and supplementary files (Rummagene). Names were converted to human gene symbols, whatever the organism studied; row order is not kept.

Column: ECE3-9-8813.nxml--Gene
Caption: AT/CG skews were essentially similar in the mitochondrial protein‐coding genes (PCG), **2**  AT/CG skews in the mitochondrial protein‐coding genes (PCG), 2 rRNA genes, CR and the entire mitogenomes of Falconiformes birds, Gyps himalayensis, Aegypius monachus, Falco peregrinus, and Micrastur gilvicollisG. himalayensisND1ND2ND3ND4ND4LND5ND6COX1COX2COX3ATP6ATP8Cytb12S rRNA16S rRNACR13PCGoverall
Genes (12): MT-ND2 MT-CO2 MT-ND6 MT-ND5 MT-CO3 MT-ATP6 MT-ND4 MT-ND3 MT-ND4L MT-ATP8 MT-ND1 MT-CO1
